Paper: PMC9950528
Gene lists read by software from the paper's tables and supplementary files (Rummagene). Names were converted to human gene symbols, whatever the organism studied; row order is not kept.

Column: mmc5.xlsx-TableS4A-Unnamed_1
Caption: See also Figures S3 and S4 and **Table S4**  Table S4. Castration classification with three deep learning methods, related to Figure 5
Genes (50): INTS6, PRPF3, USF3, PACS2, CELF4, HOXA3, CUX2, PRKD1, DRD4, KIRREL3, TET3, ADD1, PCBP1, HOXA2, FOXP2, TAF5, BAG6, UNCX, SLCO3A1, USP25, ANK3, ZNF703, IL1RAPL1, SUPT6H, PHIP, MACF1, MVB12B, MON2, HNRNPR, MRM1, L3MBTL3, KHSRP, SKI, HOXA5, DENND1A, ORAI1, ADGRL3, SRXN1, RNASEK, TSHZ3, COPS6, TUBGCP3, ST18, ACIN1, PIP4K2B, EEIG2, ZFR, KLHL32, STAP1, UCK2

Column: mmc5.xlsx-TableS4B-Unnamed_1
Caption: See also Figures S3 and S4 and **Table S4**  Table S4. Castration classification with three deep learning methods, related to Figure 5
Genes (106): LIN54, CUX2, KDM2A, USP25, TMEM170B, ARPC2, PIP4K2B, SKI, KHSRP, ADGRL3, ELAVL2, HELT, USF3, CELF4, PRPF3, DENND1A, IL1RAPL1, SRXN1, CCND2, HOXA2, ZNF800, MACF1, SOX2, ME3, TNKS, NR4A2, SRF, RIC8B, TCF7L2, ACVR2A, GPR173, FOXP2, FOXL1, ILF3, HNRNPR, MNT, ALX1, GOLGA4, SEC63, PTCH1, UCK2, COPS6, ANK3, MON2, INTS6, CLK2, CAMKMT, SUPT6H, ADD1, PLEKHA7, KIAA0319L, HCFC2, PAQR3, NPAS3, AUTS2, PHIP, UNCX, TAF5, HOXA3, NRIP1, PPP4R3A, HOXA5, ACIN1, L3MBTL3, TUBGCP3, MRM1, ELF2, PRR7, ATG4C, NUP205, SLCO3A1, DPF3, ORAI1, TSHZ3, KLHL32, PACS2, POU3F2, TET3, GRIA4, CDYL, DVL3, ZC3H6, EEIG2, DRD4, RNASEK, BAG6, PCBP1, ZMIZ1, CRIM1, MAZ, MVB12B, HOXD3, ZFHX3, CERCAM, PROX1, PRKD1, NUMA1, KIRREL3, CTDSP2, ZFR, DYRK2, ATOH8, ZNF703, ST18, FYN, STAP1
